Paper: PMC10950475
Gene lists read by software from the paper's tables and supplementary files (Rummagene). Names were converted to human gene symbols, whatever the organism studied; row order is not kept.

Column: BLOOD_BLD-2023-022851-mmc5.pdf-6-Unnamed_9
Genes (7): DDX41, DNMT3A, NDP, RUNX1, SRSF2, TP53, ZRSR2

Column: BLOOD_BLD-2023-022851-mmc5.pdf-60-Unnamed_3
Genes (23): ASXL1, BCORL1, CUX1, DNMT3A, EZH2, FLT3, IDH1, IDH2, JAK3, KIT, KRAS, PDK3, PTCHD4, PTPN11, RBM23, RUNX1, SETBP1, SRSF2, STAG2, TET2, TP53, U2AF1, ZNF664

Column: BLOOD_BLD-2023-022851-mmc5.pdf-61-NRAS
Genes (6): GATA2, NPM1, NRAS, RUNX1, SF3B1, TP53

Column: BLOOD_BLD-2023-022851-mmc5.pdf-62-Unnamed_1
Genes (16): ASXL1, DDX41, DNMT3A, IDH1, IDH2, JAK2, KRAS, RUNX1, SF3B1, SRSF2, STAG2, TET2, TP53, U2AF1, WT1, ZRSR2
